Paper: PMC7470801
Source: Rummagene, which extracts columns of genes from supplementary tables. Genes are given as human symbols even where the study used another organism, and not in the table's order.

Column: 41401_2019_Article_309.nxml--Gene_Name
Caption: PCR system (Thermo Fisher Scientific). The primers used for qRT-PCR were listed in Table **1**  The primers for qRT-PCRBCL2L1ReverseRRM2SGK1Mcl-1RNF6GAPDH
Genes (6): BCL2L1 SGK1 RNF6 RRM2 MCL1 GAPDH
